Source: Rummagene, which extracts columns of genes from supplementary tables. Genes are given as human symbols even where the study used another organism, and not in the table's order.

Genes (12): SMAD3, MFAP5, TGFB2, ACTA2, FOXE3, MAT2A, MYLK, LOX, MYH11, SMAD4, THSD4, NOTCH1
Column: nihms-2020433.nxml-Table_1-Unnamed_0

Paper: PMC12058223
